Paper: PMC8054178
Gene lists read by software from the paper's tables and supplementary files (Rummagene). Names were converted to human gene symbols, whatever the organism studied; row order is not kept.

Column: JGP_202012787_TableS2.docx-0-Gene
Caption: the master mix was used to normalize background fluorescence. ΔCt values are presented in **Table S2**  lists the RT-qPCR measurements of the expression of key calcium-handling genes  Click here for additional data file
Genes (10): CACNA1C, ITPR2, CAMK2D, CACNA1H, SLC8A1, CASQ2, CACNA1G, PLN, RYR2, ATP2A2

Column: JGP_202012787_TableS1.docx-0-Gene_Symbol
Caption: obtained from IDT PrimeTime qPCR primers. Primer product numbers from IDT are listed in **Table S1**  displays the RT-qPCR gene names and primers used in this study  Click here for additional data file
Genes (12): ITPR2, CACNA1C, CAMK2D, ATP2A2, CACNA1G, CASQ2, CACNA1H, GAPDH, PLN, RYR2, HPRT1, SLC8A1
